Paper: PMC5397576
Gene lists read by software from the paper's tables and supplementary files (Rummagene). Names were converted to human gene symbols, whatever the organism studied; row order is not kept.

Column: main.nxml--Tumor_Suppressor_Genes_or_Oncogenes_Involved_in_CIN_Cancers
Genes (6): BIRC5 FOXM1 MDM2 MYC RB1 TP53
